Paper: PMC5068585
Source: Rummagene, which extracts columns of genes from supplementary tables. Genes are given as human symbols even where the study used another organism, and not in the table's order.

Column: tp2015185a.nxml--Protein
Caption: in each group, as well as fold changes between compared groups is demonstrated in **Table 3**  Significant protein mean levels and fold changes among compared groupsGDF-15HPXHPNMMP-7RBP-4TTR
Genes (5): GDF15 TTR HPX HPN MMP7
